Paper: PMC12370617 (part 1 of 2)
Gene lists read by software from the paper's tables and supplementary files (Rummagene). Names were converted to human gene symbols, whatever the organism studied; row order is not kept.

Column: 13659_2025_Article_540.nxml-Table_1-Gene
Genes (6): CYP19A1, CYP2C9, FASN, G6PD, PTGS2, SIRT1

Column: 13659_2025_540_MOESM1_ESM.csv--Gene_ID; 13659_2025_540_MOESM1_ESM.csv--Gene_Name
Genes (39): ACTN1, APRT, ARHGAP35, ATP2A2, C19orf33, CDH2, CETN2, DSP, EIF4A2, FAF2, FASN, FASTKD1, FASTKD2, FASTKD3, FBF1, FEZ2, FSTL1, GTF2IRD1, HSD11B1L, MEGF8, MORF4L2, NOTCH2, PFAS, PLOD1, PPA1, RACK1, RPL18, RTN4, SNU13, SP100, SUV39H2, SYNM, TGFBI, TINAGL1, TPM1, TPM3, VCL, WDR11, ZDHHC7

Column: 13659_2025_540_MOESM2_ESM.xlsx-Venn_analysis-Active_ingredient_target
Genes (881): AAK1, ABAT, ABCB1, ABCC1, ABCC9, ABCG2, ABL1, ABO, ACADM, ACAT1, ACE, ACHE, ACP3, ACTB, ACTN1, ADAM17, ADAM33, ADCYAP1R1, ADH1B, ADH1C, ADH5, ADK, ADORA1, ADORA2A, ADORA2B, ADRA1A, ADRA1B, ADRA1D, ADRA2A, ADRA2B, ADRA2C, ADRB1, ADRB2, ADRB3, AGTR1, AHCY, AHR, AK1, AKR1A1, AKR1B1, AKR1B10, AKR1C1, AKR1C2, AKR1C3, AKR1C4, AKT1, AKT2, ALAD, ALB, ALDH2, ALDH3A1, ALDH5A1, ALDOA, ALK, ALOX12, ALOX15, ALOX5, ALOX5AP, ALPG, ALPL, AMD1, AMY1A, AMY1B, AMY1C, AMY2A, ANG, ANP32A, ANPEP, ANXA5, AOC3, APAF1, APEX1, APOA2, APP, APRT, AR, ARF1, ARF4, ARG1, ARG2, ARHGAP1, ARHGAP35, ARHGDIB, ARL5A, ARSA, ATIC, ATOX1, ATP2A2, ATP4A, ATP4B, AURKA, AURKB, AVPR2, AXL, AZGP1, B3GAT1, BACE1, BACE2, BAG1, BCAT2, BCHE, BCL2, BCL2L1, BHMT, BIRC7, BLVRB, BMP1, BMP2, BMP7, BRAF, BRD2, BRD4, BRD9, BST1, BTK, C19orf33, C1R, C1S, CA1, CA12, CA13, CA14, CA2, CA3, CA4, CA5A, CA5B, CA6, CA7, CA9, CALCA, CAMK2B, CANT1, CAPN1, CAPN3, CASP1, CASP3, CASP6, CASP7, CASP9, CBFB, CBR1, CBS, CCK, CCL5, CCNA1, CCNA2, CCNB1, CCNB2, CCNB3, CCNC, CCND1, CCNE1, CCNE2, CCNH, CCNT1, CCR1, CCR4, CCR5, CD1A, CD209, CD38, CD4, CD8A, CD8B, CDA, CDC25B, CDC42, CDC7, CDH2, CDK1, CDK2, CDK3, CDK4, CDK5, CDK5R1, CDK6, CDK7, CDK8, CDK9, CES1, CES2, CETN2, CFB, CFD, CFTR, CHEK1, CHEK2, CHIT1, CHRM1, CHRM3, CHRM4, CHRM5, CHRNA2, CHRNA3, CHRNA4, CHRNB2, CHRNB4, CHUK, CLK1, CLK2, CLK3, CLK4, CLPP, CMA1, CNOT7, CNR1, CNR2, COMT, CPT1A, CRABP2, CRAT, CREBBP, CRYZ, CSF1R, CSK, CSNK1A1, CSNK1D, CSNK1G1, CSNK1G2, CSNK2A1, CSNK2A2, CTNNA1, CTNNB1, CTRC, CTSB, CTSD, CTSF, CTSG, CTSK, CTSL, CTSS, CTSV, CXCR1, CXCR2, CYP11B1, CYP11B2, CYP17A1, CYP19A1, CYP1A1, CYP1A2, CYP1B1, CYP2C8, CYP2C9, CYP2D6, CYP51A1, DAO, DAPK1, DCK, DCPS, DCTPP1, DCXR, DDX39B, DHCR7, DHFR, DHODH, DNAJC8, DNM1, DNMT1, DNMT3A, DNMT3B, DOT1L, DPEP1, DPP4, DRD1, DRD2, DRD3, DRD4, DRD5, DSP, DTYMK, DUSP3, DUSP6, DUT, DYRK1A, DYRK1B, DYRK2, E2F1, EEA1, EGFR, EGLN1, EIF2AK2, EIF2AK3, EIF4A2, EIF4E, EIF4H, EIF5A, ELANE, ENPP1, EP300, EPHA1, EPHA2, EPHA3, EPHA4, EPHA5, EPHA7, EPHA8, EPHB1, EPHB2, EPHB3, EPHB4, EPHX2, ERBB2, ERBB4, ERI1, ERN1, ERP29, ESR1, ESRRA, ESRRB, ESRRG, F10, F11, F2, F2R, F3, F7, FABP3, FABP4, FABP5, FABP6, FABP7, FADS1, FAF2, FAP, FASLG, FASN, FASTKD1, FASTKD2, FASTKD3, FBF1, FBP1, FCAR, FDPS, FECH, FEN1, FEZ2, FGFR1, FGFR2, FGG, FGR, FHIT, FKBP1A, FKBP1B, FKBP3, FLT1, FLT3, FLT4, FNTA, FNTB, FOLH1, FOXP3, FPR2, FSTL1, FTO, FUT5, FYN, G6PD, GABRA1, GABRA2, GABRA3, GABRA5, GABRA6, GABRB3, GABRG2, GAK, GALE, GART, GATA1, GC, GCDH, GCGR, GCK, GLI1, GLI2, GLO1, GLTP, GM2A, GMPR, GMPR2, GNPDA1, GP1BA, GPI, GPR35, GRB2, GRIA1, GRK2, GRK3, GRK5, GRK6, GRM1, GRM2, GRM5, GSK3A, GSK3B, GSR, GSTA1, GSTA3, GSTM1, GSTM2, GSTO1, GSTP1, GSTT2B, GSTZ1, GTF2IRD1, GYPA, HADH, HAGH, HCK, HCRTR1, HCRTR2, HDAC1, HDAC2, HDAC4, HDAC5, HDAC6, HDAC8, HEXB, HFE, HINT1, HK1, HMGB1, HMGCR, HMOX1, HNF4A, HNF4G, HNMT, HPGD, HPGDS, HPN, HPRT1, HRAS, HRH3, HSD11B1, HSD11B1L, HSD17B1, HSD17B11, HSD17B2, HSD17B3, HSP90AA1, HSP90AB1, HSP90B1, HSPA1A, HSPA8, HTR1A, HTR1B, HTR1D, HTR2A, HTR2B, HTR2C, HTR3A, HTR6, HTR7, IARS1, ICAM2, ICMT, IDH1, IDO1, IFNLR1, IGF1, IGF1R, IKBKB, IKBKE, IL10, IL17A, IL2, IL6, ILK, IMPA1, IMPDH1, IMPDH2, INSR, IRAK4, ISG20, ITGAL, ITGAM, ITK, ITPKA, IVD, JAK1, JAK2, JAK3, JUN, KAT2B, KCNA5, KCNB1, KCNH2, KCNJ11, KCNMA1, KCNN1, KCNN2, KCNN3, KDM4E, KDM5B, KDR, KIF11, KISS1R, KIT, KLK1, KLK2, KLKB1, KYAT1, LCK, LCN2, LDHA, LDHB, LGALS2, LGALS3, LGALS7, LGALS7B, LIMK1, LIPA, LRRK2, LTA4H, LYN, LYZ, MAN1B1, MAOA, MAOB, MAP1A, MAP1LC3A, MAP2K1, MAP2K3, MAP2K4, MAP3K11, MAP3K8, MAP4K4, MAPK1, MAPK10, MAPK12, MAPK14, MAPK3, MAPK8, MAPK9, MAPKAPK2, MAPT, MARK1, MB, MCHR1, MCL1, MDM2, ME2, MEGF8, MELK, MET, MIF, MINK1, MKNK1, MKNK2, MME, MMP1, MMP12, MMP13, MMP14, MMP16, MMP2, MMP3, MMP7, MMP8, MMP9, MORF4L2, MPG, MPO, MST1R, MTAP, MTHFD1, MTNR1A, MTNR1B, MTOR, MYLK, NAAA, NAMPT, NAT1, NCS1, NDST1, NEK1, NEK2, NEK6, NME2, NMNAT1, NMNAT3, NNT, NOS1, NOS2, NOS3, NOTCH2, NOX1, NOX4, NQO1, NQO2, NR1H2, NR1H3, NR1H4, NR1I2, NR1I3, NR3C1, NR3C2, NT5M, NTRK1, NUAK1, OAT, OPRK1, OPRM1, OTC, OXSR1, PADI4, PAH, PAK6, PAPSS1, PARP1, PARP2, PARP3, PCBP1, PCK1, PCTP, PDCD1, PDCD4, PDE10A, PDE2A, PDE3B, PDE4A, PDE4B, PDE4C, PDE4D, PDE5A, PDGFRA, PDGFRB, PDHB, PDK1, PDK2, PDPK1, PFAS, PFKFB3, PGF, PGGT1B, PGK1, PGR, PHB1, PHLPP2, PI4KA, PI4KB, PIK3C2B, PIK3C2G, PIK3C3, PIK3CA, PIK3CB, PIK3CD, PIK3CG, PIK3R1, PIK3R6, PIM1, PIM2, PIM3, PIP4K2C, PIP5K1C, PITPNA, PKLR, PKN1, PLA2G10, PLA2G1B, PLA2G2A, PLAA, PLAU, PLEC, PLEKHA4, PLK1, PLK2, PLK3, PLK4, PLOD1, PML, PMS2, PNMT, PNP, PNPO, POLA1, POLB, PON1, POP7, PPA1, PPARA, PPARD, PPARG, PPCDC, PPIA, PPP1CA, PPP1CC, PPP5C, PREP, PRF1, PRKACA, PRKCA, PRKCB, PRKCE, PRKCI, PRKCQ, PRKCZ, PRKD3, PRKDC, PROCR, PRSS1, PSAP, PSEN1, PSEN2, PSMB4, PSMB5, PSMB8, PSMG3, PTGER2, PTGES, PTGS1, PTGS2, PTK2, PTP4A3, PTPN1, PTPN11, PTPRC, PTPRS, PYGL, QPCT, QTRT1, RAB11A, RAB5A, RAB9A, RAC1, RAC2, RACK1, RAD51, RAF1, RAN, RAP2A, RARA, RARB, RARG, RBBP9, RBM15, RBP4, REG1A, RELA, REN, RET, RFK, RHEB, RHOA, RNASE2, RNASE3, RNASE4, RND3, ROCK1, ROCK2, RORA, RPL18, RPLP0, RPS6KA1, RPS6KA2, RPS6KA3, RPS6KB1, RTN4, RTN4R, RXRA, RXRB, RXRG, S100A9, SAE1, SCD, SCN9A, SDS, SEC14L2, SELE, SELP, SERPINA1, SETD7, SHBG, SHMT1, SIGMAR1, SIRT1, SIRT2, SLC18A2, SLC1A3, SLC22A12, SLC5A1, SLC6A2, SLC6A3, SLC6A4, SLC9A1, SMO, SNCA, SNU13, SOCS1, SOD2, SORD, SP100, SPHK2, SPR, SQLE, SRC, SRD5A1, SRM, ST3GAL1, ST6GAL1, STAT1, STAT3, STK16, STS, SULT1A1, SULT1E1, SULT2A1, SULT2B1, SUV39H2, SYK, SYNM, TAAR1, TAP1, TBK1, TBXA2R, TBXAS1, TDO2, TDP2, TEK, TERT, TGFB2, TGFBI, TGFBR1, TGM3, THRA, THRB, TINAGL1, TK1, TLR2, TLR7, TLR8, TNF, TNIK, TNK1, TNK2, TNKS, TNKS2, TNNC1, TOP1, TOP2A, TP53, TPH1, TPI1, TPM1, TPM3, TPSB2, TRAP1, TRAPPC3, TRDMT1, TREM1, TRPC6, TRPM6, TRPM8, TRPV1, TTK, TTPA, TTR, TUBB3, TYK2, TYMP, TYMS, TYR, UAP1, UBA2, UCK2, UMPS, VCAM1, VCL, VCP, VDR, VEGFA, WARS1, WAS, WDR11, WEE1, WT1, XDH, XIAP, YARS1, ZAP70, ZDHHC7

Column: 13659_2025_540_MOESM2_ESM.xlsx-Venn_analysis-Lipid_metabolism_targets
Genes (524): ABCA1, ABCA12, ABCA2, ABCA4, ABCA8, ABCB1, ABCB11, ABCB4, ABCC2, ABCC3, ABCC8, ABCD1, ABCD2, ABCD3, ABCG1, ABCG5, ABCG8, ABHD11, ABHD2, ABHD5, ACAA1, ACACA, ACACB, ACAD9, ACADL, ACADM, ACADS, ACADSB, ACADVL, ACAT1, ACAT2, ACBD4, ACBD5, ACE, ACLY, ACOT2, ACOT4, ACOT6, ACOT8, ACOX1, ACOX2, ACOX3, ACSL1, ACSL3, ACSL4, ACSS2, ACTB, ADIPOQ, ADIPOR1, ADIPOR2, ADRB2, ADRB3, AGK, AGPAT1, AGPAT2, AGT, AHR, AKT1, AKT2, ALB, ALDH3A2, ALDH9A1, ALOX12, ALOX5, ALOXE3, AMACR, ANGPTL3, ANGPTL4, ANGPTL8, ANO10, APOA1, APOA2, APOA4, APOA5, APOB, APOC1, APOC2, APOC3, APOC4, APOD, APOE, APOH, APOM, APP, AR, ARID1A, ARNT, ASAH1, ASAH2, ASIP, ATAD3A, ATG14, ATP7B, AWAT1, AWAT2, AZGP1, BCKDHA, BCKDK, BGLAP, BMAL1, BSCL2, C3, C9orf72, CARM1, CAT, CAV1, CAV2, CAVIN1, CBS, CCL2, CCNC, CD36, CDK8, CDKN3, CEBPA, CES1, CETP, CFD, CFHR4, CH25H, CHCHD10, CHCHD3, CHKA, CIDEC, CLOCK, CLU, CNR1, COG2, COQ2, CPT1A, CPT1B, CPT2, CRAT, CREB1, CREBBP, CROT, CRP, CS, CSN1S1, CUBN, CYP19A1, CYP1A1, CYP1A2, CYP21A2, CYP26A1, CYP27A1, CYP2C19, CYP2C9, CYP2E1, CYP3A4, CYP46A1, CYP4A11, CYP4F22, CYP4V2, CYP7A1, CYP8B1, DBI, DCDC2, DGAT1, DGAT2, DGKG, DHCR24, DHCR7, DLG4, DNAJC19, DNASE1L1, DNM1L, DOCK7, DPP4, DVL2, DYNC2LI1, EBP, ECHDC1, ECHS1, ECI2, EDF1, EDN1, EDNRB, EHHADH, EIF4B, ELOVL2, ELOVL4, ENHO, EP300, ERN1, ESR1, ESRRA, ETFA, ETFB, ETFDH, F2, F5, FABP1, FABP12, FABP2, FABP3, FABP4, FABP5, FADS1, FADS2, FAM3A, FAS, FASN, FBXW7, FDFT1, FGB, FGF21, FGFR4, FIS1, FLAD1, FOXC2, FOXO1, FTO, G0S2, G6PC1, G6PD, GALNT2, GAREM2, GATAD1, GBA1, GCG, GCK, GCKR, GGT1, GH1, GHR, GHRL, GLP1R, GM2A, GNB3, GNPAT, GPBAR1, GPD1, GPS2, GPT, GRB2, GSK3B, HACL1, HADH, HADHA, HADHB, HAO2, HDAC3, HEXA, HIF1A, HILPDA, HMGA1, HMGCL, HMGCR, HMGCS1, HNF4A, HSD11B1, HSD17B10, HSD17B4, HSD3B7, HSPA5, ICAM1, IGF1, IGFBP1, IL10, IL18, IL1B, IL6, INS, INSIG1, INSIG2, INSR, IRS1, IRS2, ITGB3, JAZF1, KAT5, KRT14, LACTB, LAMP3, LCAT, LDLR, LDLRAP1, LEP, LEPR, LIPA, LIPC, LIPE, LIPF, LIPG, LIPM, LMNA, LPA, LPCAT1, LPIN1, LPIN2, LPL, LPXN, LRP1, LRP5, LSS, LTBR, MAPK1, MAPK14, MAPK3, MB, MBOAT7, MBTPS1, MBTPS2, ME1, MED1, MED12, MED13, MED13L, MED24, MED25, MED4, METTL3, MFN2, MGAM, MGLL, MITF, MLXIPL, MLYCD, MOGAT2, MSBP1, MSMO1, MSR1, MTF1, MTHFR, MTOR, MTTP, MTX1, NAA40, NAMPT, NCOA1, NCOA6, NCOR1, NCOR2, NFE2L2, NFYA, NFYB, NGFR, NOS3, NPC1, NPC1L1, NPC2, NPPA, NPY, NR0B2, NR1D1, NR1D2, NR1H2, NR1H3, NR1H4, NR1I2, NR1I3, NR5A2, NSDHL, OLR1, OPA3, OSBP, OSBPL10, OSBPL2, OSBPL9, P4HB, PAX3, PCSK9, PDE5A, PDHA1, PDK4, PECR, PEMT, PERM1, PEX1, PEX10, PEX11B, PEX12, PEX13, PEX14, PEX16, PEX19, PEX2, PEX26, PEX3, PEX5, PEX6, PEX7, PHYH, PIGN, PIK3C2A, PIK3CA, PIK3CB, PIK3CG, PIK3R1, PIK3R2, PITPNC1, PLA2G10, PLA2G3, PLA2G4A, PLA2G5, PLA2G6, PLA2G7, PLIN1, PLIN2, PLIN3, PLIN5, PLPP1, PLTP, PNLIP, PNPLA1, PNPLA2, PNPLA3, PNPLA8, POLR1H, POLR2F, POMC, PON1, PON2, PPARA, PPARD, PPARG, PPARGC1A, PPARGC1B, PPM1K, PRKAA1, PRKAA2, PRKAB1, PRKACA, PRKAG2, PRKAR1A, PRL, PSAP, PTEN, PTGS2, PTPN1, RAB7A, RARA, RARRES2, RBP4, REN, RETN, RETNLB, RHOA, RNF213, RORA, RPS6, RPS6KB1, RSAD2, RUBCNL, RXRA, RXRB, SAR1B, SC5D, SCAP, SCARB1, SCARB2, SCD, SCP2, SEC14L1, SEC14L2, SELE, SELENOI, SERPINA12, SERPINA3, SERPINE1, SHBG, SI, SIN3B, SIRT1, SIRT6, SLC16A11, SLC17A5, SLC22A5, SLC25A13, SLC25A17, SLC25A20, SLC27A1, SLC27A2, SLC27A3, SLC2A4, SLC5A2, SMPD1, SNCA, SOAT1, SOAT2, SOD1, SORT1, SOS1, SOX10, SP1, SPAST, SPRING1, SPTLC1, SPTLC2, SREBF1, SREBF2, TAFAZZIN, TCF7L2, TECR, TGFB1, THRSP, TLR4, TMEM33, TNF, TNFRSF11B, TOMM40, TP53, TRIB1, TRIB3, TSC2, TSPO, TUG1, TXNIP, UBC, UBIAD1, UCP1, UCP2, UCP3, UGCG, USF1, VCAM1, VDR, VIM, VLDLR, XPR1, YTHDF2, YY1, ZNF202

Column: 13659_2025_540_MOESM2_ESM.xlsx-Venn_analysis-intersection_target
Genes (100): ABCB1, ACADM, ACAT1, ACE, ACTB, ADRB2, ADRB3, AHR, AKT1, AKT2, ALB, ALOX12, ALOX5, APOA2, APP, AR, AZGP1, CBS, CCNC, CDK8, CES1, CFD, CNR1, CPT1A, CRAT, CREBBP, CYP19A1, CYP1A1, CYP1A2, CYP2C9, DHCR7, DPP4, EP300, ERN1, ESR1, ESRRA, F2, FABP3, FABP4, FABP5, FADS1, FASN, FTO, G6PD, GCK, GM2A, GRB2, GSK3B, HADH, HMGCR, HNF4A, HSD11B1, IGF1, IL10, IL6, INSR, LIPA, MAPK1, MAPK14, MAPK3, MB, MTOR, NAMPT, NOS3, NR1H2, NR1H3, NR1H4, NR1I2, NR1I3, PDE5A, PIK3CA, PIK3CB, PIK3CG, PIK3R1, PLA2G10, PON1, PPARA, PPARD, PPARG, PRKACA, PSAP, PTGS2, PTPN1, RARA, RBP4, REN, RHOA, RORA, RPS6KB1, RXRA, RXRB, SCD, SEC14L2, SELE, SHBG, SIRT1, SNCA, TNF, VCAM1, VDR

Column: 13659_2025_540_MOESM2_ESM.xlsx-Active_ingredient_target-R_-Canadine
Genes (321): ABCB1, ABCC1, ABL1, ABO, ACADM, ACHE, ACP3, ADAM17, ADAM33, ADH1C, ADH5, ADK, ADORA1, ADRA1A, ADRA1B, ADRA1D, ADRA2A, ADRA2B, ADRA2C, ADRB1, ADRB2, ADRB3, AK1, AKR1B1, AKR1C1, AKR1C2, AKR1C3, AKT1, ALAD, ALB, AMD1, AMY2A, ANXA5, APAF1, APOA2, APRT, AR, ATIC, AURKA, AURKB, BACE1, BCAT2, BCHE, BCL2L1, BHMT, BIRC7, BMP2, BST1, BTK, CA2, CASP1, CASP3, CASP7, CCL5, CCNA1, CCNA2, CCNB1, CCNB2, CCNB3, CD209, CDC7, CDK1, CDK2, CDK4, CDK5, CDK5R1, CDK9, CFD, CHEK1, CHRM4, CHRNA2, CHRNA3, CHRNA4, CHRNB2, CHRNB4, CMA1, CRABP2, CRYZ, CSF1R, CTNNA1, CTSB, CTSF, CTSK, CTSL, CTSS, CYP11B1, CYP11B2, CYP19A1, CYP2C9, DAPK1, DCK, DCPS, DHCR7, DHFR, DHODH, DOT1L, DPEP1, DPP4, DRD1, DRD2, DRD3, DRD4, DRD5, DTYMK, DUSP6, DUT, EGFR, EIF4E, ELANE, EPHB4, EPHX2, ERBB4, ESR1, ESRRA, ESRRG, F10, F11, F2, F3, FABP3, FABP4, FABP6, FABP7, FDPS, FECH, FGFR1, FGFR2, FGG, FKBP1A, FKBP1B, FKBP3, FOLH1, G6PD, GART, GC, GCK, GLO1, GMPR, GMPR2, GPI, GRIA1, GRK2, GRK3, GRK5, GRM1, GRM5, GSK3B, GSR, GSTA1, GSTA3, GSTM1, GSTM2, GSTP1, HADH, HCK, HCRTR1, HCRTR2, HDAC8, HINT1, HMGCR, HNF4G, HNMT, HPRT1, HRAS, HSD11B1, HSD17B1, HSP90AA1, HSPA8, HTR1A, HTR1B, HTR2A, HTR2B, HTR2C, HTR6, HTR7, IGF1, IGF1R, IL2, INSR, ITK, JAK2, JAK3, KAT2B, KCNH2, KCNN1, KCNN2, KCNN3, KDR, KIF11, KIT, LCK, LCN2, LTA4H, LYZ, MAOA, MAOB, MAP2K1, MAPK10, MAPK14, MAPK8, MAPKAPK2, MET, MKNK1, MME, MMP12, MMP13, MMP2, MMP3, MMP8, MMP9, MTAP, MTHFD1, MTNR1A, MTNR1B, NEK1, NMNAT1, NMNAT3, NOS3, NQO2, NR1H2, NR1H3, NR1H4, NR1I2, NR3C1, NR3C2, NT5M, NTRK1, OAT, OPRM1, OTC, PAH, PAPSS1, PARP1, PARP2, PDE10A, PDE3B, PDE4B, PDE4D, PDE5A, PDK2, PDPK1, PGF, PGR, PIK3CA, PIK3CB, PIK3CD, PIK3R1, PIM1, PLA2G2A, PNMT, PPARA, PPARD, PPARG, PPIA, PPP1CA, PPP1CC, PPP5C, PRKACA, PRKCQ, PROCR, PTGS2, PTK2, PTPN1, PTPN11, QTRT1, RAC1, RAF1, RAP2A, RARA, RARB, RARG, RBP4, REG1A, REN, RFK, RNASE2, RND3, RORA, RPS6KB1, RXRA, RXRB, S100A9, SCN9A, SDS, SEC14L2, SERPINA1, SHBG, SIGMAR1, SLC18A2, SLC1A3, SLC6A3, SOD2, SORD, SPR, SRC, STAT1, STS, SULT1A1, SULT1E1, SULT2A1, SULT2B1, SYK, TAP1, TBXA2R, TBXAS1, TDP2, TEK, TGFB2, TGFBR1, TGM3, THRA, THRB, TPSB2, TRAPPC3, TRDMT1, TTPA, TTR, TYMS, VDR, XIAP, ZAP70

Column: 13659_2025_540_MOESM2_ESM.xlsx-Active_ingredient_target-4-Methylumbelliferone
Genes (259): ABAT, ABL1, ABO, ACADM, ADAM17, ADAM33, ADH5, ADK, AKR1B1, AKR1C1, AKR1C2, AKR1C3, AKT1, ALB, ALDH2, ALDH5A1, ALK, ALPG, ALPL, AMD1, AMY1A, AMY1B, AMY1C, AMY2A, AR, ARG1, AURKA, AURKB, AXL, BACE1, BCAT2, BCHE, BHMT, BIRC7, BMP2, BRAF, BST1, BTK, CA1, CA12, CA14, CA2, CA3, CA5A, CA7, CA9, CASP1, CBS, CCNA1, CCNA2, CCND1, CD1A, CDC42, CDC7, CDK2, CDK4, CES2, CFB, CFD, CHEK1, CHRNA3, CHRNB4, CLK1, CNR1, CNR2, COMT, CRABP2, CSNK1A1, CSNK1D, CSNK2A1, CTNNA1, CTSK, CTSS, CYP19A1, CYP1A2, CYP1B1, CYP2C9, DAO, DCK, DCTPP1, DHFR, DHODH, DPEP1, DPP4, DTYMK, DUSP6, DYRK1B, EGFR, EGLN1, EIF4E, ELANE, EPHB4, EPHX2, ERBB2, ERN1, ESR1, ESR2, ESRRG, F10, F11, F2, F7, FABP3, FABP4, FABP6, FABP7, FADS1, FASN, FDPS, FECH, FEN1, FGFR1, FGG, FGR, FKBP1A, FLT4, FYN, GCK, GLO1, GPI, GPR35, GRK6, GSK3B, GSR, GSTA1, GSTA3, GSTM1, GSTM2, GSTP1, GSTT2B, HADH, HDAC2, HDAC4, HDAC5, HDAC6, HDAC8, HMGCR, HNMT, HRAS, HSD11B1, HSD17B1, HSD17B3, HSP90AA1, HSPA1A, IDO1, IGF1R, IL2, IMPDH1, IMPDH2, INSR, JAK2, KAT2B, KCNMA1, KDR, KIF11, LCK, LTA4H, LYN, LYZ, MAOA, MAOB, MAP2K1, MAP3K8, MAPK10, MAPK14, MAPK8, MB, MET, MIF, MME, MMP12, MMP13, MMP3, MMP8, MMP9, MTAP, MTHFD1, NAT1, NMNAT1, NMNAT3, NOS3, NQO1, NQO2, NR1H2, NR1H4, NR1I2, NR3C1, NR3C2, NUAK1, OAT, OTC, PCK1, PDE3B, PDE4B, PDE4D, PDE5A, PDGFRB, PDK2, PDPK1, PGF, PGR, PIK3CA, PIK3CD, PIK3CG, PIM1, PLA2G2A, PLAA, PLEC, PLK4, PNMT, PNP, PON1, PPARA, PPARD, PPP1CC, PPP5C, PRKACA, PRKCI, PRKCZ, PSMB5, PTK2, PTPN1, RAB5A, RARA, RARB, RARG, RBP4, REN, RORA, RXRA, RXRB, SDS, SELE, SETD7, SHBG, SOD2, SORD, SQLE, SRC, SRD5A1, STS, SULT2A1, SULT2B1, TDO2, TEK, TGFBR1, TGM3, THRA, THRB, TK1, TPH1, TPI1, TTPA, TTR, TYMS, UCK2, VDR, VEGFA, XDH

Column: 13659_2025_540_MOESM2_ESM.xlsx-Active_ingredient_target-berberine
Genes (297): ABCB1, ABL1, ABO, ACADM, ACHE, ADAM17, ADAM33, ADH1C, ADH5, ADK, ADORA1, ADORA2A, ADRA1A, ADRA1B, ADRA2A, ADRA2C, AKR1B1, AKR1C1, AKR1C2, AKR1C3, AKT1, ALB, ALOX5AP, AMD1, AMY2A, ANXA5, APAF1, APOA2, APRT, AR, ATP4A, ATP4B, AURKA, BACE1, BCAT2, BCHE, BCL2L1, BHMT, BIRC7, BMP2, BRAF, CA12, CA2, CASP1, CASP3, CASP7, CCL5, CCNA2, CCNB1, CCNB2, CCNB3, CCND1, CCNE1, CCNE2, CDC7, CDK1, CDK2, CDK4, CDK5, CDK5R1, CDK6, CES1, CFD, CHEK1, CHEK2, CHRM4, CHUK, CLK1, CLK2, CLK3, CLK4, CMA1, CRABP2, CTNNA1, CTSB, CTSK, CTSS, CYP11B1, CYP11B2, CYP17A1, CYP19A1, CYP2C9, DAPK1, DCK, DCPS, DHFR, DHODH, DPEP1, DPP4, DRD1, DRD2, DTYMK, DUSP6, DUT, DYRK1A, DYRK1B, EGFR, EIF2AK3, EIF4E, ELANE, EPHB4, EPHX2, ERBB2, ERBB4, ESR1, ESRRG, F10, F2, F2R, F3, FABP3, FABP6, FABP7, FDPS, FECH, FGFR1, FGFR2, FGG, FKBP1A, FKBP1B, FKBP3, FLT3, GC, GMPR, GMPR2, GPI, GSK3A, GSK3B, GSR, GSTA1, GSTA3, GSTM1, GSTM2, GSTP1, HADH, HCK, HDAC8, HINT1, HMGCR, HNF4G, HNMT, HPRT1, HRAS, HRH3, HSD11B1, HSD17B1, HSP90AA1, HSPA8, HTR1A, HTR7, IGF1, IGF1R, IKBKB, IL2, INSR, ITK, JAK2, JAK3, KAT2B, KCNH2, KCNN1, KCNN2, KDR, KIF11, KIT, LCK, LCN2, LIMK1, LTA4H, MAOB, MAP2K1, MAPK10, MAPK14, MAPKAPK2, MCL1, MET, MME, MMP12, MMP13, MMP2, MMP3, MMP8, MMP9, MTAP, MTHFD1, MTNR1B, MTOR, NMNAT1, NOS3, NOX1, NOX4, NQO1, NQO2, NR1H2, NR1H3, NR1H4, NR1I2, NR3C1, NR3C2, NTRK1, OAT, OTC, PAH, PAPSS1, PCK1, PDE3B, PDE4B, PDE4D, PDE5A, PDGFRA, PDGFRB, PDK2, PDPK1, PFKFB3, PGF, PGR, PHLPP2, PI4KA, PI4KB, PIK3C2B, PIK3CA, PIK3CB, PIK3CD, PIK3CG, PIM1, PIM2, PIM3, PKLR, PLA2G10, PLA2G2A, PLK4, PNMT, PPARA, PPARD, PPARG, PPIA, PPP1CC, PPP5C, PRKACA, PRKCQ, PROCR, PTGS2, PTK2, PTPN1, PTPN11, PYGL, RAP2A, RARA, RARB, RARG, RBP4, REN, RET, RFK, ROCK1, RORA, RXRA, RXRB, S100A9, SDS, SEC14L2, SERPINA1, SETD7, SHBG, SIGMAR1, SLC18A2, SLC6A3, SORD, SPR, SRC, STAT1, STS, SULT1A1, SULT1E1, SULT2A1, SULT2B1, SYK, TAP1, TBXAS1, TEK, TGFB2, TGFBR1, TGM3, THRA, THRB, TPSB2, TRAPPC3, TRDMT1, TRPM8, TTK, TTPA, TTR, TUBB3, TYMS, VDR, XIAP, ZAP70

Column: 13659_2025_540_MOESM2_ESM.xlsx-Active_ingredient_target-berberrubine
Genes (309): AAK1, ABCB1, ABL1, ABO, ACADM, ACHE, ACP3, ADAM17, ADAM33, ADH1C, ADH5, ADK, ADORA1, ADORA2A, ADORA2B, ADRA1A, ADRA2A, ADRA2C, AKR1B1, AKR1C1, AKR1C3, AKT1, ALB, ALDOA, ALOX5AP, AMD1, AMY2A, ANXA5, APAF1, APOA2, APP, AR, AURKA, BACE1, BCAT2, BCHE, BCL2, BCL2L1, BHMT, BIRC7, BRAF, CA12, CA2, CAPN1, CASP1, CASP3, CASP7, CBS, CCNA2, CDC42, CDK2, CDK4, CDK6, CDK7, CFD, CHEK1, CHRM4, CHUK, CLK1, CLK4, CMA1, CRABP2, CSF1R, CSNK1A1, CSNK1D, CSNK1G1, CSNK1G2, CSNK2A1, CSNK2A2, CTNNA1, CTSB, CTSF, CTSK, CTSS, CYP19A1, CYP2C8, CYP2C9, DAPK1, DCK, DCPS, DCXR, DDX39B, DHFR, DHODH, DOT1L, DPEP1, DPP4, DRD1, DRD2, DRD3, DTYMK, DUSP3, DUSP6, DUT, DYRK1A, EGFR, EIF2AK2, EIF4E, ELANE, EPHB4, EPHX2, ERBB2, ERBB4, ERN1, ESR1, ESR2, ESRRG, F10, F11, F2, F3, F7, FABP3, FABP4, FABP6, FABP7, FDPS, FECH, FGFR1, FGG, FKBP1A, FKBP1B, FKBP3, GART, GC, GLO1, GMPR, GMPR2, GPI, GSK3B, GSR, GSTA1, GSTA3, GSTM2, GSTO1, GSTP1, GSTT2B, GSTZ1, HADH, HCK, HDAC8, HINT1, HMGCR, HNF4G, HNMT, HPRT1, HRAS, HSD11B1, HSD17B1, HSD17B3, HSP90AA1, HTR1A, HTR1D, HTR2B, IGF1, IGF1R, IKBKB, IL2, INSR, ITK, IVD, JAK1, JAK3, JUN, KAT2B, KCNH2, KCNN1, KCNN2, KCNN3, KDR, KIF11, KYAT1, LCK, LCN2, LIMK1, LTA4H, MAOB, MAP2K1, MAP2K3, MAP2K4, MAPK10, MAPK12, MAPK14, MAPK8, MAPKAPK2, MCL1, MET, MKNK2, MME, MMP1, MMP12, MMP13, MMP16, MMP2, MMP3, MMP8, MMP9, MTAP, MTHFD1, MTOR, NDST1, NEK1, NME2, NMNAT1, NOS3, NOX4, NQO1, NQO2, NR1H2, NR1H3, NR1H4, NR1I2, NR3C1, NR3C2, NT5M, OAT, OXSR1, PAH, PAPSS1, PCK1, PDE3B, PDE4B, PDE4D, PDE5A, PDK1, PDK2, PDPK1, PGR, PI4KB, PIK3C2G, PIK3CA, PIK3CB, PIK3CD, PIK3CG, PIK3R1, PIM1, PIP4K2C, PIP5K1C, PLA2G2A, PNMT, PPARA, PPARG, PPIA, PPP1CC, PRKACA, PRKCQ, PRKD3, PROCR, PTGS2, PTK2, PTPN1, PTPN11, RAB11A, RAB5A, RAD51, RAF1, RAP2A, RARA, RARB, RARG, RBBP9, RBP4, RELA, REN, RFK, ROCK1, RORA, RPS6KA1, RXRA, RXRB, S100A9, SDS, SEC14L2, SERPINA1, SHBG, SIGMAR1, SLC18A2, SLC6A4, SOD2, SORD, SRC, STAT1, STK16, STS, SULT1E1, SULT2A1, SULT2B1, TAP1, TEK, TGFB2, TGM3, THRA, THRB, TPH1, TPSB2, TRAPPC3, TRDMT1, TRPM6, TTK, TTPA, TTR, TYK2, TYMS, UAP1, UCK2, VDR, WEE1, XIAP, ZAP70

Column: 13659_2025_540_MOESM2_ESM.xlsx-Active_ingredient_target-Berlambine
Genes (330): ABCB1, ABL1, ABO, ACADM, ACHE, ACP3, ADAM17, ADAM33, ADH1C, ADH5, ADK, ADRA2B, ADRA2C, AK1, AKR1B1, AKR1C1, AKR1C2, AKR1C3, AKT1, ALB, ALDH3A1, ALDOA, ALOX5, ALOX5AP, AMD1, AMY2A, ANXA5, APAF1, APOA2, AR, ARL5A, ATIC, ATP4A, ATP4B, AURKA, AURKB, AXL, BACE1, BACE2, BCAT2, BCHE, BHMT, BIRC7, BMP2, BST1, BTK, CA2, CA7, CASP1, CASP3, CASP7, CBFB, CBS, CCNA1, CCNA2, CCND1, CCNE1, CCNE2, CCNT1, CDA, CDC42, CDC7, CDK2, CDK4, CDK6, CDK9, CES1, CFB, CFD, CHEK1, CHRM1, CLK1, CLK3, CLK4, CMA1, CPT1A, CRABP2, CSNK1D, CTNNA1, CTSB, CTSF, CTSG, CTSK, CTSS, CYP19A1, CYP2C8, CYP2C9, CYP2D6, DAPK1, DCK, DCPS, DCXR, DDX39B, DHFR, DHODH, DOT1L, DPEP1, DPP4, DRD2, DTYMK, DUT, DYRK1A, DYRK2, EGFR, EIF2AK3, EIF4E, ELANE, EPHB4, EPHX2, ERBB4, ESR1, ESR2, ESRRG, F10, F11, F2, F3, FABP3, FABP4, FABP6, FABP7, FASN, FDPS, FECH, FGFR1, FGG, FHIT, FKBP1A, FKBP1B, FKBP3, FLT1, FLT3, FOLH1, GABRA1, GABRA2, GABRA3, GABRA5, GABRA6, GABRB3, GABRG2, GAK, GART, GC, GLO1, GMPR, GMPR2, GPI, GRM1, GRM5, GSK3B, GSR, GSTA1, GSTA3, GSTM2, GSTP1, GSTT2B, GSTZ1, HADH, HCK, HDAC8, HEXB, HINT1, HMGCR, HMOX1, HNF4G, HNMT, HPRT1, HRAS, HSD11B1, HSD17B1, HSP90AA1, HSPA8, HTR2B, HTR3A, IDO1, IGF1, IGF1R, IL2, ILK, INSR, IRAK4, ITK, JAK2, JAK3, KAT2B, KDR, KIF11, KYAT1, LCK, LGALS3, LTA4H, MAN1B1, MAOB, MAP2K1, MAPK1, MAPK10, MAPK14, MAPK3, MAPK8, MAPK9, MAPKAPK2, MET, MKNK1, MME, MMP12, MMP13, MMP2, MMP3, MMP8, MMP9, MTAP, MTHFD1, NAAA, NMNAT1, NMNAT3, NOS3, NQO1, NQO2, NR1H2, NR1H3, NR1H4, NR1I2, NR3C1, NR3C2, NT5M, OAT, OTC, PAH, PAPSS1, PARP1, PCK1, PDE2A, PDE3B, PDE4A, PDE4B, PDE4D, PDE5A, PDK2, PDPK1, PFKFB3, PGF, PGK1, PGR, PIK3CA, PIK3CB, PIK3R1, PIM1, PKLR, PLA2G2A, PLAU, PLK1, PLK2, PLK3, PNMT, PNP, PPARA, PPARD, PPARG, PPIA, PPP1CC, PRKACA, PRKCQ, PROCR, PTGES, PTPN1, PTPN11, PYGL, RAB5A, RAC1, RAF1, RAP2A, RARA, RARB, RARG, RBP4, REN, RFK, RNASE2, ROCK1, ROCK2, RORA, RPS6KA3, RPS6KB1, RXRA, RXRB, S100A9, SAE1, SCN9A, SDS, SEC14L2, SELE, SERPINA1, SETD7, SHBG, SIGMAR1, SLC1A3, SOD2, SORD, SPR, SRC, STAT1, STS, SULT1A1, SULT1E1, SULT2A1, SULT2B1, TAP1, TBK1, TEK, TGFB2, TGFBR1, TGM3, THRA, THRB, TPH1, TPSB2, TRAPPC3, TRDMT1, TRPC6, TRPM8, TTK, TTPA, TTR, TYMS, UBA2, UCK2, VDR, WARS1, XIAP, ZAP70

Column: 13659_2025_540_MOESM2_ESM.xlsx-Active_ingredient_target-coptisine
Genes (281): ABL1, ABO, ACADM, ACHE, ADAM17, ADAM33, ADH1C, ADH5, ADK, ADORA1, ADRA1A, ADRA2A, ADRA2C, AK1, AKR1B1, AKR1C1, AKR1C3, ALB, ALOX5AP, AMY2A, ANXA5, APAF1, APOA2, AR, ATP4A, ATP4B, AURKA, BACE1, BCAT2, BCL2, BCL2L1, BHMT, BIRC7, BRAF, CA12, CA13, CA2, CA4, CA5A, CA5B, CA6, CASP1, CASP3, CASP7, CBS, CCL5, CCNA2, CCNB1, CCNB2, CCNB3, CCND1, CCNE1, CCNH, CCNT1, CDK1, CDK2, CDK4, CDK5, CDK5R1, CDK6, CDK7, CDK9, CFD, CHEK1, CHUK, CLK1, CLK2, CLK4, CMA1, CRABP2, CSF1R, CTNNA1, CTSB, CTSF, CTSK, CTSS, CYP19A1, CYP2C8, CYP2C9, DAPK1, DCK, DCPS, DCTPP1, DCXR, DHODH, DOT1L, DPEP1, DPP4, DRD1, DRD2, DRD4, DTYMK, DUT, DYRK1A, DYRK1B, EGFR, EIF4E, ELANE, EPHB4, EPHX2, ESR1, ESR2, ESRRG, F10, F2, F2R, FABP3, FABP4, FABP6, FABP7, FDPS, FECH, FGFR1, FGG, FKBP1A, FKBP1B, FOLH1, GART, GC, GCK, GMPR, GMPR2, GPI, GRK6, GSK3B, GSR, GSTA1, GSTA3, GSTM1, GSTM2, GSTP1, GSTT2B, GSTZ1, HADH, HCK, HDAC8, HINT1, HMGCR, HNF4G, HNMT, HRAS, HRH3, HSD11B1, HSD17B1, HSP90AA1, HSP90AB1, HTR1D, IGF1, IGF1R, IKBKB, IKBKE, IL2, INSR, ITK, JAK1, JAK2, JAK3, KAT2B, KCNH2, KCNN1, KCNN2, KCNN3, KDR, KIF11, KIT, KYAT1, LCK, LCN2, LIMK1, LRRK2, LTA4H, MAOB, MAP2K1, MAP3K11, MAP4K4, MAPK10, MAPK14, MAPK8, MAPK9, MAPKAPK2, MCL1, MET, MINK1, MME, MMP12, MMP13, MMP2, MMP3, MMP8, MMP9, MTAP, MTHFD1, NAMPT, NEK1, NOS1, NOS3, NOX4, NR1H2, NR1H3, NR1H4, NR1I2, NR3C1, NR3C2, NT5M, OAT, PAPSS1, PCK1, PDE3B, PDE4B, PDE4D, PDE5A, PDK2, PDPK1, PGR, PIK3CA, PIM1, PIM2, PIM3, PLA2G2A, PPIA, PPP1CC, PRKACA, PRKCQ, PROCR, PTGS1, PTGS2, PTK2, PTPN1, PTPN11, QPCT, RAF1, RAP2A, RARA, RARB, RARG, RBBP9, RBP4, REN, RFK, RORA, RXRA, RXRB, S100A9, SAE1, SDS, SEC14L2, SERPINA1, SHBG, SLC18A2, SLC6A3, SLC9A1, SMO, SOD2, SORD, SPR, SRC, STS, SULT1E1, SULT2A1, SULT2B1, SYK, TAP1, TBXAS1, TEK, TGFB2, TGFBR1, TGM3, THRA, THRB, TNIK, TPSB2, TRAPPC3, TRDMT1, TTK, TTPA, TTR, TYMS, UBA2, UCK2, VDR, ZAP70
